Gene lists read by software from the paper's tables and supplementary files (Rummagene). Names were converted to human gene symbols, whatever the organism studied; row order is not kept.

Genes (240): ABHD11, ABI2, ADAM9, AGR2, AKR1C2, ALDH1A3, AMIGO2, AMOTL2, AQP5, ARL4C, ARL6IP6, ARSJ, ASPM, B4GALT5, BAG3, BARD1, BCL2L1, BDP1, BPTF, CADM4, CAMTA2, CCDC88A, CCND1, CCNL1, CD63, CDH3, CDK5RAP2, CDYL, CENPF, CENPV, CEP104, CEP43, CEP83, CHD8, CHGA, CIZ1, CLN6, CMPK2, CNOT1, CRLS1, CSNK2A1, CTXN1, DDAH1, DHX58, DICER1, DIS3L, DNAJB9, DTL, DUS1L, DUSP4, DYNLRB1, EARS2, ECH1, EME2, EML5, ENC1, EPB41L1, EPHA2, EPSTI1, ERAP1, ERMARD, F3, FAAP24, FAIM2, FAM131B, FAM184B, FANCA, FASTK, FBLIM1, FBXL6, FER, FHL2, FIP1L1, FLNA, FOSL1, GADD45A, GALE, GET1, GLIS3, GOLGA4, GON4L, GPATCH11, GPRC5A, GPX3, GSN, HAS3, HDAC10, HERC1, HMGCS2, HMOX1, HTT, HUWE1, ID2, IFIH1, IFIT1, IFIT2, IFIT3, IGF2BP3, IKBKB, IL13RA1, INO80, KIAA0513, KIF15, KLK6, KMT2A, KNTC1, KRT19, KRT80, LCN15, LRIG2, LRPPRC, LSM11, MDN1, METTL25, MORF4L2, MRPL42, MTIF2, MTMR11, MX1, MX2, MYB, MYEOV, MYL12A, MYO9A, MYZAP, NBPF14, NCAPH2, NDC1, NPTN, NR3C2, NR4A1, NSMAF, NUDT14, NUP160, NUP43, OAS2, OAS3, OGT, OIP5, ORC1, ORC2, ORMDL3, PARP14, PARP9, PCNT, PCNX2, PDE7A, PDPR, PHF11, PI4K2B, PIGG, PIGQ, PIP4K2C, PKD1, PLA2G2A, PLAAT3, PLCB4, POLD3, POLE, PPIB, PPL, PRKAR1A, PRKDC, PSMF1, PSTPIP2, RAB3D, RAP2B, RBM17, RFC2, RGMB, RHBDD1, RHOB, RMDN2, RNASET2, RNF157, RNF213, RNF223, RRAD, RTL10, S100A13, S100A4, SAMD9, SAMD9L, SATB2, SCNN1A, SEMA3A, SERPINA1, SERPINH1, SFXN3, SHROOM4, SLC25A15, SLC25A17, SLC36A1, SLC9D1, SLK, SMC2, SMG1, SNIP1, SNRNP200, SNRPN, SP110, SPINK4, SPTBN2, SRPK2, SSR4, STRADB, STRBP, SZT2, TBC1D12, TEPSIN, TFF3, THBS2, TIMM9, TIMP3, TK2, TM4SF1, TMEM138, TMEM161B, TMEM170A, TMEM44, TNFRSF12A, TOR1AIP1, TPK1, TPM4, TPR, TSC2, TXN2, UBN2, UBTD1, UGDH, UGGT2, ULK3, UTP25, VPS36, VWA8, WDFY3, XPO7, ZMYM1, ZNF276, ZNF518A
Column: 44321_2024_23_MOESM4_ESM.xlsx-DEG-gene_id

Genes (247): ABHD11, ABI2, ADAM9, AGR2, AKR1C2, ALDH1A3, AMIGO2, AMOTL2, AQP5, ARL4C, ARL6IP6, ARSJ, ASPM, B4GALT5, BAG3, BARD1, BCL2L1, BDP1, BPTF, CADM4, CAMTA2, CCDC88A, CCND1, CCNL1, CD63, CDH3, CDK5RAP2, CDYL, CENPF, CENPV, CEP104, CEP43, CEP83, CHD8, CHGA, CIZ1, CLN6, CMPK2, CNOT1, CRLS1, CSNK2A1, CTXN1, DDAH1, DHX58, DICER1, DIS3L, DNAJB9, DTL, DUS1L, DUSP4, DYNLRB1, EARS2, ECH1, EME2, EML5, ENC1, EPB41L1, EPHA2, EPSTI1, ERAP1, ERMARD, F3, FAAP24, FAIM2, FAM131B, FAM184B, FANCA, FASTK, FBLIM1, FBXL6, FER, FHL2, FIP1L1, FLNA, FOSL1, GADD45A, GALE, GET1, GLIS3, GOLGA4, GON4L, GPATCH11, GPRC5A, GPX3, GSN, HAS3, HDAC10, HERC1, HMGCS2, HMOX1, HTT, HUWE1, ID2, IFIH1, IFIT1, IFIT2, IFIT3, IGF2BP3, IKBKB, IL13RA1, INO80, KIAA0513, KIF15, KLK6, KMT2A, KNTC1, KRT19, KRT80, LCN15, LRIG2, LRPPRC, LSM11, MDN1, METTL25, MORF4L2, MRPL42, MT-CO2, MT-CO3, MT-CYB, MT-ND1, MT-ND2, MT-ND4, MT-ND5, MTIF2, MTMR11, MX1, MX2, MYB, MYEOV, MYL12A, MYO9A, MYZAP, NBPF14, NCAPH2, NDC1, NPTN, NR3C2, NR4A1, NSMAF, NUDT14, NUP160, NUP43, OAS2, OAS3, OGT, OIP5, ORC1, ORC2, ORMDL3, PARP14, PARP9, PCNT, PCNX2, PDE7A, PDPR, PHF11, PI4K2B, PIGG, PIGQ, PIP4K2C, PKD1, PLA2G2A, PLAAT3, PLCB4, POLD3, POLE, PPIB, PPL, PRKAR1A, PRKDC, PSMF1, PSTPIP2, RAB3D, RAP2B, RBM17, RFC2, RGMB, RHBDD1, RHOB, RMDN2, RNASET2, RNF157, RNF213, RNF223, RRAD, RTL10, S100A13, S100A4, SAMD9, SAMD9L, SATB2, SCNN1A, SEMA3A, SERPINA1, SERPINH1, SFXN3, SHROOM4, SLC25A15, SLC25A17, SLC36A1, SLC9D1, SLK, SMC2, SMG1, SNIP1, SNRNP200, SNRPN, SP110, SPINK4, SPTBN2, SRPK2, SSR4, STRADB, STRBP, SZT2, TBC1D12, TEPSIN, TFF3, THBS2, TIMM9, TIMP3, TK2, TM4SF1, TMEM138, TMEM161B, TMEM170A, TMEM44, TNFRSF12A, TOR1AIP1, TPK1, TPM4, TPR, TSC2, TXN2, UBN2, UBTD1, UGDH, UGGT2, ULK3, UTP25, VPS36, VWA8, WDFY3, XPO7, ZMYM1, ZNF276, ZNF518A
Column: 44321_2024_23_MOESM4_ESM.xlsx-DEG-gene_name

Genes (219): ABCF2, ACO1, ADAMTS15, ADM, ADM2, AK4, AKAP5, ALDH1A3, ALDOC, APCDD1, ARFGEF3, ARHGAP17, ARHGAP23, ARLN, ARRDC3, ATAD3B, ATF4, ATOH1, ATP2B1, ATP6V0E1, ATPAF1, AVL9, AZGP1, B3GALT5, B3GNT6, BARD1, BLNK, BRME1, CA8, CA9, CANX, CAV2, CCDC170, CCL24, CDKN1C, CEBPG, CEMIP, CGRRF1, CHAC1, CHDH, CHGA, CHTF8, CITED2, CKAP4, CNOT7, COG4, COQ5, CREB3L1, CSDE1, CSNK2B, CXCL1, DARS1, DCAF11, DCAF7, DENND4C, DGCR8, DOP1B, DVL3, E2F5, ELAPOR1, EMC2, ENO1, EPS15L1, ERLIN1, ERLIN2, ETV1, EXOSC8, EYA3, FAM241A, FFAR4, FLNA, FLVCR1, FOXP4, G3BP2, GARS1, GBE1, GLCE, GP2, GPAT3, GPCPD1, GPHN, GXYLT2, HEPACAM2, HES1, HILPDA, HIRA, HMGCR, HMGCS1, HNRNPUL2, HR, IFNAR1, IFRD1, IRS2, JDP2, KDM3A, KIFBP, KLF2, KLF5, KLHDC3, KLHL26, KLHL42, KLK1, KRT7, LANCL1, LARP4, LATS2, LIPG, LNX1, LOC127814297, LONP2, LPIN2, LRPAP1, LRRC31, LTBP1, MANBA, MARCHF6, MARVELD2, MAT2A, MED22, MICALL1, MKNK2, MLEC, MOCOS, MTOR, MTPAP, NBAS, NBPF1, NCBP3, NCSTN, NDUFS1, NFKBIB, NIPSNAP1, NPIPB5, NT5C2, OSBP, PABIR1, PARP11, PAXIP1, PCDH1, PDP1, PEX2, PFKFB4, PGM3, PHKA2, PI4KB, PID1, PIP4K2A, PLA2G2A, PLCD3, PNMA1, POU2AF3, PRSS23, PTCH1, PTP4A1, PTP4A2, PTP4A3, PTPN4, RAB5B, RASA4B, RBBP4, RCAN1, RNF145, RNF43, RORC, RPS6KA6, RUMY3, SACK1H, SAFB, SAMD9L, SCAPER, SCD, SCML1, SCUBE2, SDF2, SEMA4B, SESN2, SF1, SFPQ, SGPP1, SH3RF1, SHB, SLC35D2, SLC39A9, SLC4A2, SLC6A8, SLC6A9, SLC7A5, SLTM, SMAP2, SMCHD1, SPA17, SPDEF, SRSF5, STOM, TAF4, TARS1, TCF12, TEPSIN, TINAG, TJP1, TMEM131, TMEM183A, TNFSF10, TP53BP2, TPD52L2, TRIM41, TSEN15, UBN2, VAV3, WDR45B, WWC1, XPNPEP2, ZC3H10, ZDHHC11B, ZNF292, ZNF395, ZNF598, ZNF808, ZYX
Column: 44321_2024_23_MOESM5_ESM.xlsx-DEG-gene_id

Genes (233): ABCF2, ACO1, ADAMTS15, ADM, ADM2, AK4, AKAP5, ALDH1A3, ALDOC, APCDD1, ARFGEF3, ARHGAP17, ARHGAP23, ARLN, ARRDC3, ASB3, ATAD3B, ATF4, ATOH1, ATP2B1, ATP6V0E1, ATPAF1, AVL9, AZGP1, B3GALT5, B3GNT6, BARD1, BLNK, BRME1, CA8, CA9, CANX, CAV2, CCDC170, CCL24, CDKN1C, CEBPG, CEMIP, CGRRF1, CHAC1, CHDH, CHGA, CHTF8, CITED2, CKAP4, CNOT7, COG4, COQ5, CREB3L1, CSDE1, CSNK2B, CXCL1, DARS1, DCAF11, DCAF7, DENND4C, DGCR8, DOP1B, DVL3, E2F5, ELAPOR1, EMC2, ENO1, EPS15L1, ERLIN1, ERLIN2, ETV1, EXOSC8, EYA3, FAM241A, FFAR4, FLNA, FLVCR1, FOXP4, G3BP2, GARS1, GBE1, GLCE, GP2, GPAT3, GPCPD1, GPHN, GXYLT2, HEPACAM2, HES1, HILPDA, HIRA, HMGCR, HMGCS1, HNRNPUL2, HR, IFNAR1, IFRD1, IRS2, JDP2, KDM3A, KIFBP, KLF2, KLF5, KLHDC3, KLHL26, KLHL42, KLK1, KRT7, LANCL1, LARP4, LATS2, LIPG, LNX1, LOC127814297, LONP2, LPIN2, LRPAP1, LRRC31, LTBP1, MANBA, MARCHF6, MARVELD2, MAT2A, MED22, MICALL1, MKNK2, MLEC, MOCOS, MT-ATP6, MT-ATP8, MT-CO1, MT-CO2, MT-CO3, MT-CYB, MT-ND1, MT-ND2, MT-ND4, MT-ND4L, MT-ND5, MT-ND6, MTOR, MTPAP, NBAS, NBPF1, NCBP3, NCSTN, NDUFS1, NFKBIB, NIPSNAP1, NPIPB5, NT5C2, OSBP, PABIR1, PARP11, PAXIP1, PCDH1, PDP1, PEX2, PFKFB4, PGM3, PHKA2, PI4KB, PID1, PIP4K2A, PLA2G2A, PLCD3, PNMA1, POU2AF3, PRSS23, PTCH1, PTP4A1, PTP4A2, PTP4A3, PTPN4, RAB5B, RASA4B, RBBP4, RCAN1, RNF145, RNF43, RORC, RPS6KA6, RUMY3, SACK1H, SAFB, SAMD9L, SCAPER, SCD, SCML1, SCUBE2, SDF2, SEMA4B, SESN2, SF1, SFPQ, SGPP1, SH3RF1, SHB, SLC35D2, SLC39A9, SLC4A2, SLC6A8, SLC6A9, SLC7A5, SLTM, SMAP2, SMCHD1, SPA17, SPDEF, SRSF5, STOM, TAF4, TARS1, TBCE, TCF12, TEPSIN, TINAG, TJP1, TMEM131, TMEM183A, TNFSF10, TP53BP2, TPD52L2, TRIM41, TSEN15, UBN2, VAV3, WDR45B, WWC1, XPNPEP2, ZC3H10, ZDHHC11B, ZNF292, ZNF395, ZNF598, ZNF808, ZYX
Column: 44321_2024_23_MOESM5_ESM.xlsx-DEG-gene_name

Genes (249): ABTB2, ACVRL1, ADAR, ADCY9, AGRN, AKAP8L, ALG12, ANKRD13B, ANKRD44, ANXA13, ARRB1, ASCL2, ATF7IP2, ATG4B, B2M, BAZ2B, BBS1, BST2, CARD10, CCSER2, CEBPB, CEP120, CEP350, CFL2, CHAC1, CHD6, CHKA, CHORDC1, CIMAP1B, CIT, CMPK2, CMTM4, CNOT8, CNP, CPNE1, DDIT3, DDX60, DDX60L, DENND2D, DERPC, DHCR24, DHCR7, DHX58, DNAJA1, DPH7, DTX3L, DUSP14, DUSP2, DUSP7, EFHC1, EIF2AK2, ELOVL6, EPHA4, EPM2A, EPOP, EPSTI1, ETS1, ETS2, ETV7, FASTKD1, FGFBP1, FHOD1, FNBP1, FOXP1, FRMD4A, FRMD5, FRMD8, FUT7, GINS1, GMPR, GRPEL2, GSDMB, HELZ2, HERC6, HLA-A, HLA-B, HLA-C, HS6ST1, HSD17B7, HSH2D, HSPA1A, HSPA1B, HSPA5, HSPA8, HSPH1, IFI16, IFI27, IFI35, IFI44, IFI44L, IFI6, IFIH1, IFIT1, IFIT3, IFIT5, IFITM1, IFITM3, IGSF9B, IL17RB, INPP5D, INTS12, INTS8, IQGAP3, IRF7, IRF9, IRS1, ISG15, JDP2, JMJD4, JMJD6, KCNV1, KIF21B, KLF7, KLHL18, LAMP3, LAP3, LGALS9, LIPG, LY6E, MACF1, MAFK, MAT2A, MCM3AP, MFAP3, MGA, MICB, MMP7, MSTO1, MTHFD2, MX1, MX2, MYD88, NECTIN1, NHSL1, NIFK, NMI, NT5C2, OAS1, OAS2, OAS3, OASL, PACC1, PADI1, PARP10, PARP12, PARP14, PARP9, PCYT2, PDE4D, PHF11, PHF23, PIK3R4, PLEKHF1, PLSCR1, PML, POU2F1, PPAN-P2RY11, PPARGC1A, PPAT, PPP4R2, PRPF38B, PSMB8, PSMB9, PSME1, PSME2, PSPH, REC8, RIGI, RIMS3, RUNDC1, SAMD9, SAMD9L, SAMHD1, SCO2, SEC23IP, SESN2, SETX, SF3A1, SFN, SH2B3, SHFL, SHISA5, SLAIN2, SLC12A8, SLC15A3, SLC22A5, SLC25A28, SLC26A3, SLC38A12, SLC3A2, SLC5A6, SLC6A20, SLC6A9, SLC7A11, SLC7A5, SLFN5, SNORC, SNRPD3, SNX4, SNX5, SNX8, SOAT1, SOX8, SP100, SP110, SPHK1, SPICE1, SRR, SRRT, SRSF2, STAT1, STIMATE, SYNE1, TAP1, TAP2, TATDN2, TBL1X, TDRD7, TENT5C, TEP1, TFRC, THEM4, TIMM10B, TLN2, TM2D2, TMEM154, TNFRSF10D, TNRC6A, TOR1B, TRIM21, TRIM22, TRIM3, TTC31, TUBD1, TYMP, TYW2, UBE2L6, UGT1A1, USP18, WDFY4, XAF1, ZBED3, ZC3HAV1, ZDHHC14, ZNF225, ZNF432, ZNF790, ZNF93, ZNFX1
Column: 44321_2024_23_MOESM6_ESM.xlsx-DEG-gene_id

Genes (250): ABTB2, ACVRL1, ADAR, ADCY9, AGRN, AKAP8L, ALG12, ANKRD13B, ANKRD44, ANXA13, ARRB1, ASCL2, ATF7IP2, ATG4B, B2M, BAZ2B, BBS1, BST2, CARD10, CCSER2, CEBPB, CEP120, CEP350, CFL2, CHAC1, CHD6, CHKA, CHORDC1, CIMAP1B, CIT, CMPK2, CMTM4, CNOT8, CNP, CPNE1, DDIT3, DDX60, DDX60L, DENND2D, DERPC, DHCR24, DHCR7, DHX58, DNAJA1, DPH7, DTX3L, DUSP14, DUSP2, DUSP7, EFHC1, EIF2AK2, ELOVL6, EPHA4, EPM2A, EPOP, EPSTI1, ETS1, ETS2, ETV7, FASTKD1, FGFBP1, FHOD1, FNBP1, FOXP1, FRMD4A, FRMD5, FRMD8, FUT7, GINS1, GMPR, GRPEL2, GSDMB, HELZ2, HERC6, HLA-A, HLA-B, HLA-C, HS6ST1, HSD17B7, HSH2D, HSPA1A, HSPA1B, HSPA5, HSPA8, HSPH1, IFI16, IFI27, IFI35, IFI44, IFI44L, IFI6, IFIH1, IFIT1, IFIT3, IFIT5, IFITM1, IFITM3, IGSF9B, IL17RB, INPP5D, INTS12, INTS8, IQGAP3, IRF7, IRF9, IRS1, ISG15, JDP2, JMJD4, JMJD6, KCNV1, KIF21B, KLF7, KLHL18, LAMP3, LAP3, LGALS9, LIPG, LY6E, MACF1, MAFK, MAT2A, MCM3AP, MFAP3, MGA, MICB, MMP7, MSTO1, MTHFD2, MX1, MX2, MYD88, NECTIN1, NHSL1, NIFK, NMI, NT5C2, OAS1, OAS2, OAS3, OASL, PACC1, PADI1, PARP10, PARP12, PARP14, PARP9, PCYT2, PDE4D, PHF11, PHF23, PIK3R4, PLEKHF1, PLSCR1, PML, POU2F1, PPAN-P2RY11, PPARGC1A, PPAT, PPP4R2, PRPF38B, PSMB8, PSMB9, PSME1, PSME2, PSPH, REC8, RFLNA, RIGI, RIMS3, RUNDC1, SAMD9, SAMD9L, SAMHD1, SCO2, SEC23IP, SESN2, SETX, SF3A1, SFN, SH2B3, SHFL, SHISA5, SLAIN2, SLC12A8, SLC15A3, SLC22A5, SLC25A28, SLC26A3, SLC38A12, SLC3A2, SLC5A6, SLC6A20, SLC6A9, SLC7A11, SLC7A5, SLFN5, SNORC, SNRPD3, SNX4, SNX5, SNX8, SOAT1, SOX8, SP100, SP110, SPHK1, SPICE1, SRR, SRRT, SRSF2, STAT1, STIMATE, SYNE1, TAP1, TAP2, TATDN2, TBL1X, TDRD7, TENT5C, TEP1, TFRC, THEM4, TIMM10B, TLN2, TM2D2, TMEM154, TNFRSF10D, TNRC6A, TOR1B, TRIM21, TRIM22, TRIM3, TTC31, TUBD1, TYMP, TYW2, UBE2L6, UGT1A1, USP18, WDFY4, XAF1, ZBED3, ZC3HAV1, ZDHHC14, ZNF225, ZNF432, ZNF790, ZNF93, ZNFX1
Column: 44321_2024_23_MOESM6_ESM.xlsx-DEG-gene_name

Genes (231): ABHD11, ABI2, ADAM9, AGR2, AKR1C2, ALDH1A3, AMIGO2, AMOTL2, AQP5, ARL4C, ARL6IP6, ARSJ, ASPM, B4GALT5, BAG3, BARD1, BCL2L1, BDP1, BPTF, CADM4, CAMTA2, CCDC88A, CCND1, CCNL1, CD63, CDH3, CDK5RAP2, CDYL, CENPF, CENPV, CEP104, CEP43, CEP83, CHD8, CHGA, CIZ1, CLN6, CNOT1, CRLS1, CSNK2A1, CTXN1, DDAH1, DICER1, DIS3L, DNAJB9, DTL, DUS1L, DUSP4, DYNLRB1, EARS2, ECH1, EME2, EML5, ENC1, EPB41L1, EPHA2, ERAP1, ERMARD, F3, FAAP24, FAIM2, FAM131B, FAM184B, FANCA, FASTK, FBLIM1, FBXL6, FER, FHL2, FIP1L1, FLNA, FOSL1, GADD45A, GALE, GET1, GLIS3, GOLGA4, GON4L, GPATCH11, GPRC5A, GPX3, GSN, HAS3, HDAC10, HERC1, HMGCS2, HMOX1, HTT, HUWE1, ID2, IFIT2, IGF2BP3, IKBKB, IL13RA1, INO80, KIAA0513, KIF15, KLK6, KMT2A, KNTC1, KRT19, KRT80, LCN15, LRIG2, LRPPRC, LSM11, MDN1, METTL25, MORF4L2, MRPL42, MT-CO2, MT-CO3, MT-CYB, MT-ND1, MT-ND2, MT-ND4, MT-ND5, MTIF2, MTMR11, MYB, MYEOV, MYL12A, MYO9A, MYZAP, NBPF14, NCAPH2, NDC1, NPTN, NR3C2, NR4A1, NSMAF, NUDT14, NUP160, NUP43, OGT, OIP5, ORC1, ORC2, ORMDL3, PCNT, PCNX2, PDE7A, PDPR, PI4K2B, PIGG, PIGQ, PIP4K2C, PKD1, PLA2G2A, PLAAT3, PLCB4, POLD3, POLE, PPIB, PPL, PRKAR1A, PRKDC, PSMF1, PSTPIP2, RAB3D, RAP2B, RBM17, RFC2, RGMB, RHBDD1, RHOB, RMDN2, RNASET2, RNF157, RNF213, RNF223, RRAD, RTL10, S100A13, S100A4, SATB2, SCNN1A, SEMA3A, SERPINA1, SERPINH1, SFXN3, SHROOM4, SLC25A15, SLC25A17, SLC36A1, SLC9D1, SLK, SMC2, SMG1, SNIP1, SNRNP200, SNRPN, SPINK4, SPTBN2, SRPK2, SSR4, STRADB, STRBP, SZT2, TBC1D12, TEPSIN, TFF3, THBS2, TIMM9, TIMP3, TK2, TM4SF1, TMEM138, TMEM161B, TMEM170A, TMEM44, TNFRSF12A, TOR1AIP1, TPK1, TPM4, TPR, TSC2, TXN2, UBN2, UBTD1, UGDH, UGGT2, ULK3, UTP25, VPS36, VWA8, WDFY3, XPO7, ZMYM1, ZNF276, ZNF518A
Column: 44321_2024_23_MOESM6_ESM.xlsx-SLE-Ctrl_vs_IFN-Ctrl-Unique_to_SLE_vs_Control_serum

Genes (16): CMPK2, DHX58, EPSTI1, IFIH1, IFIT1, IFIT3, MX1, MX2, OAS2, OAS3, PARP14, PARP9, PHF11, SAMD9, SAMD9L, SP110
Column: 44321_2024_23_MOESM6_ESM.xlsx-SLE-Ctrl_vs_IFN-Ctrl-Overlap

Genes (234): ABTB2, ACVRL1, ADAR, ADCY9, AGRN, AKAP8L, ALG12, ANKRD13B, ANKRD44, ANXA13, ARRB1, ASCL2, ATF7IP2, ATG4B, B2M, BAZ2B, BBS1, BST2, CARD10, CCSER2, CEBPB, CEP120, CEP350, CFL2, CHAC1, CHD6, CHKA, CHORDC1, CIMAP1B, CIT, CMTM4, CNOT8, CNP, CPNE1, DDIT3, DDX60, DDX60L, DENND2D, DERPC, DHCR24, DHCR7, DNAJA1, DPH7, DTX3L, DUSP14, DUSP2, DUSP7, EFHC1, EIF2AK2, ELOVL6, EPHA4, EPM2A, EPOP, ETS1, ETS2, ETV7, FASTKD1, FGFBP1, FHOD1, FNBP1, FOXP1, FRMD4A, FRMD5, FRMD8, FUT7, GINS1, GMPR, GRPEL2, GSDMB, HELZ2, HERC6, HLA-A, HLA-B, HLA-C, HS6ST1, HSD17B7, HSH2D, HSPA1A, HSPA1B, HSPA5, HSPA8, HSPH1, IFI16, IFI27, IFI35, IFI44, IFI44L, IFI6, IFIT5, IFITM1, IFITM3, IGSF9B, IL17RB, INPP5D, INTS12, INTS8, IQGAP3, IRF7, IRF9, IRS1, ISG15, JDP2, JMJD4, JMJD6, KCNV1, KIF21B, KLF7, KLHL18, LAMP3, LAP3, LGALS9, LIPG, LY6E, MACF1, MAFK, MAT2A, MCM3AP, MFAP3, MGA, MICB, MMP7, MSTO1, MTHFD2, MYD88, NECTIN1, NHSL1, NIFK, NMI, NT5C2, OAS1, OASL, PACC1, PADI1, PARP10, PARP12, PCYT2, PDE4D, PHF23, PIK3R4, PLEKHF1, PLSCR1, PML, POU2F1, PPAN-P2RY11, PPARGC1A, PPAT, PPP4R2, PRPF38B, PSMB8, PSMB9, PSME1, PSME2, PSPH, REC8, RFLNA, RIGI, RIMS3, RUNDC1, SAMHD1, SCO2, SEC23IP, SESN2, SETX, SF3A1, SFN, SH2B3, SHFL, SHISA5, SLAIN2, SLC12A8, SLC15A3, SLC22A5, SLC25A28, SLC26A3, SLC38A12, SLC3A2, SLC5A6, SLC6A20, SLC6A9, SLC7A11, SLC7A5, SLFN5, SNORC, SNRPD3, SNX4, SNX5, SNX8, SOAT1, SOX8, SP100, SPHK1, SPICE1, SRR, SRRT, SRSF2, STAT1, STIMATE, SYNE1, TAP1, TAP2, TATDN2, TBL1X, TDRD7, TENT5C, TEP1, TFRC, THEM4, TIMM10B, TLN2, TM2D2, TMEM154, TNFRSF10D, TNRC6A, TOR1B, TRIM21, TRIM22, TRIM3, TTC31, TUBD1, TYMP, TYW2, UBE2L6, UGT1A1, USP18, WDFY4, XAF1, ZBED3, ZC3HAV1, ZDHHC14, ZNF225, ZNF432, ZNF790, ZNF93, ZNFX1
Column: 44321_2024_23_MOESM6_ESM.xlsx-SLE-Ctrl_vs_IFN-Ctrl-Unique_to_IFN-α2_control_serum_vs_control_serum

Genes (361): ABCC3, ABHD3, ABLIM1, ACAT2, ACOT13, ACSS2, ADIRF, ADK, AHNAK, AKAP7, AKR1B10, AKR1C2, AKR1C3, ALDOC, ANK3, ANKRD37, ANLN, ANXA1, ANXA2, ANXA4, APBB2, AQP5, ARID5B, ARL6IP1, ARLN, ASCL2, ASPH, ASPM, ATAD2, ATF7IP2, AURKA, AURKB, BCAS1, BHLHE40, BIRC5, BLVRB, BNIP3, BNIP3L, BRCA1, BRCA2, BRIP1, BTG1, BUB1, BUB1B, BZW1, C1QBP, CA2, CA9, CACNB2, CALB1, CALM2, CAMKMT, CAST, CCDC18, CCNA2, CCNB1, CCNB2, CCSER2, CDA, CDC20, CDC25C, CDC42EP5, CDCA2, CDCA7, CDCA8, CDH17, CDK1, CDK6, CEACAM5, CENPE, CENPF, CENPK, CEP128, CEP55, CES2, CFTR, CHRM3, CIT, CKAP2, CKAP5, CKB, CKS1B, CKS2, CLCA1, CLDN7, CLIC1, CLIC3, CLMN, CMAS, COL17A1, COXFA4L3, CPA6, CSTB, CSTPP1, CTDSPL, CTSS, DACH1, DDIT4, DEPDC1, DIAPH3, DLGAP5, DMKN, DNM2, EBP, ECT2, EGLN3, EMP1, ENO1, ENPP3, EPB41L2, EPB41L4B, EPHB2, ERO1A, ESCO2, ETS2, FABP1, FABP5, FADS1, FAM13A, FAM162A, FANCI, FCGBP, FDFT1, FDPS, FGFBP1, FLNB, FOS, FRAS1, FRMD3, FRMD5, FUT9, FXYD3, G0S2, GALNT3, GAPDH, GAS2L3, GBE1, GCNT3, GDF15, GFPT1, GLIS3, GLRX, GNE, GPA33, GPHN, GPI, GPRC5A, GPSM2, GSN, GTSE1, H1-2, H1-3, H1-4, H1-5, H2AC17, H2AC20, H2AX, H3C2, H4C3, HILPDA, HJURP, HMGB2, HMGCR, HMGCS1, HMGCS2, HMMR, HNRNPM, HSP90AB1, HSPA5, ID1, IDI1, IGFBP2, IMMP2L, INSIG1, INSIG2, JPT1, KANK1, KAZN, KIAA1217, KIF11, KIF14, KIF15, KIF16B, KIF18B, KIF20B, KIF22, KIF23, KIF2C, KIF4A, KIFC1, KLF4, KLF6, KNL1, KPNA2, KRT19, KRT20, KRT8, LAMB1, LBR, LDHA, LDLR, LEFTY1, LGALS1, LGALS3, LGALS4, LGR5, LIMA1, LRIG1, LRRFIP1, LRRFIP2, LSAMP, MAD2L1, MALL, MARCKS, MCTP2, ME1, MELK, MGAT5, MIS18BP1, MKI67, MKNK2, MSMO1, MT1E, MUC1, MUC13, MUC2, MVD, MXD1, MXI1, MYC, NCAPG, NDC80, NDRG1, NEK2, NFIA, NPM1, NUF2, NXPE1, OLFM4, OSBPL1A, P4HA1, P4HA2, PAG1, PBK, PCCA, PCK1, PDK1, PDXK, PFKFB4, PFKP, PGAM1, PGAP1, PGK1, PHGR1, PIGR, PKM, PLA2G2A, PLCB4, PLIN2, PLK1, PLOD2, POFUT4, POLQ, PPARG, PPM1H, PPP1R9A, PRELID2, PRR11, PTGDR, PTPRD, PTPRG, PTPRR, PTTG1, QSOX1, RACGAP1, RBCK1, REG4, REP15, RETNLB, REV3L, RGMB, RIN2, RIOK3, RNF186, ROR1, RRM2, S100A10, S100A14, S100A6, S100P, SAMD5, SCD, SCLT1, SEC61G, SELENBP1, SERPINA1, SET, SGO2, SH3BGRL3, SLC11A2, SLC16A3, SLC26A2, SLC2A1, SLC44A1, SLC6A8, SLCO3A1, SMC2, SMC4, SMOC2, SORBS2, SORL1, SPC25, SPINK4, SQLE, ST3GAL4, ST6GAL1, ST6GALNAC1, STARD13, SYNPR, SYTL2, TACC3, TCF7L2, TDP2, TESC, TFF1, TFF3, TGFBR3, TMEM141, TMEM45B, TMEM54, TMPO, TMPRSS4, TMSB4X, TOP2A, TPD52, TPI1, TPX2, TRABD2A, TRIB3, TSC22D1, TSEN2, TSPAN1, TSPAN5, TSPAN8, TTK, TUBA1C, TUBB4B, TXNRD1, UBC, UBE2C, UBE2S, UBE2T, UGP2, UTRN, VEGFA, WASF2, WDR45B, WNK2, WSB1, ZG16, ZNRF3
Column: 44321_2024_23_MOESM8_ESM.xlsx-SC1-gene

Genes (436): ACSS2, ACTG1, ADAMTS17, ADCY3, ADK, AFG2A, AGR2, AHNAK, AKR1B10, AKR1C3, ANK3, ANKRD37, ANXA1, ANXA2, APBB2, ARGLU1, ARHGAP10, ARL6IP1, ARLN, ASAP1, ASF1B, ASPH, ASPM, ATAD2, ATAD5, ATR, AURKA, B2M, B3GALT1, BARD1, BAZ1B, BCAS1, BCL2, BIRC5, BLM, BNIP3, BNIP3L, BRCA1, BRCA2, BRI3BP, BRIP1, BUB1, CA9, CACNB2, CADPS2, CAMK1D, CASP8AP2, CAST, CBLB, CBX5, CCDC138, CCNA2, CCNB1, CCNB2, CD164, CDA, CDC20, CDC42EP5, CDC45, CDC6, CDCA7, CDH17, CDK19, CDKAL1, CDKN1A, CDKN3, CDT1, CEACAM5, CENPE, CENPF, CENPK, CENPP, CENPU, CENPX, CEP128, CEP55, CFTR, CHAF1A, CHEK1, CHRM3, CKB, CKS2, CLCA1, CLDN3, CLDN4, CLIC1, CLIC3, CLMN, CLSPN, CMSS1, COA1, COL17A1, COXFA4L3, CPA6, CSTB, CSTPP1, CTDSPL, CTNNAL1, CYP3A5, DCTPP1, DDIT4, DDX46, DGKH, DHFR, DHX9, DIAPH3, DIP2C, DLGAP5, DNAJC9, DNMT1, DOCK10, DSC2, DSN1, DTL, DUT, E2F1, EGLN3, EIF1, ELF3, EMP1, ENOSF1, EPB41L2, ERC1, ERO1A, EXO1, EZH2, FABP1, FAF1, FAM111B, FAM13A, FAM162A, FAM81A, FANCA, FANCB, FANCC, FANCI, FANCL, FCGBP, FCHSD2, FDFT1, FDPS, FEN1, FHIT, FKBP5, FLNB, FOS, FRMD5, FUS, FUT9, FXYD3, G0S2, GALNT18, GAPDH, GART, GBE1, GDF15, GGCT, GINS1, GINS2, GLRX, GMNN, GMPS, GNE, GPHN, GPRC5A, GSN, GTSE1, H1-0, H1-2, H1-4, H1-5, H2AC20, H4C3, HACD3, HAT1, HELLS, HLA-A, HMGCR, HMGCS1, HMGCS2, HMMR, HNRNPAB, HNRNPF, HS6ST2, HSPA5, ID1, ID2, IFI27, IMMP2L, INSIG1, IPO9, IQCB1, ITGB3BP, JPT1, KANK1, KAZN, KDM4B, KDM5B, KIF14, KIF2C, KLF4, KLF5, KLF6, KNTC1, KPNA2, KRT18, KRT19, KRT20, KRT8, LDHA, LGALS1, LGALS3, LGALS4, LGR5, LIG1, LIMA1, LMNA, LMNB1, LRPPRC, LSAMP, MAP3K20, MARCKS, MCM10, MCM2, MCM3, MCM4, MCM5, MCM6, MCM7, MDN1, MELK, MIPOL1, MKI67, MKNK2, MMS22L, MSH2, MSH6, MSMO1, MTHFD1, MTHFD1L, MUC13, MUC2, MVD, MVP, MXD1, MXI1, MYL12A, MYO19, NAP1L1, NAP1L4, NASP, NAV2, NCAPD3, NDRG1, NDUFAF2, NDUFAF6, NFIA, NFIB, NFIC, NOLC1, NOP56, NQO1, NR6A1, NSD2, NUCLEOLIN, NUP153, NUP160, NUP210, NXPE1, OLFM4, ORC6, OSBPL10, OSBPL1A, P4HA1, PAICS, PARD3B, PARP1, PBK, PBX3, PCNA, PGK1, PHGR1, PLIN2, PLK1, PLOD2, PLS1, PMS1, PNRC1, POLA1, POLD3, POLE2, POLQ, PPM1G, PPM1H, PPP1R16A, PRELID2, PRIM2, PRKCA, PRKCE, PRKDC, PRR11, PSIP1, PTPRD, PTPRG, PTPRR, PTTG1, PTTG1IP, QSOX1, RAD18, RAD51, RAD51B, RAD54B, RANBP17, RBBP4, RBCK1, RBL1, REG4, REP15, RETNLB, RFC1, RFC2, RFC3, RFC4, RFWD3, RGMB, RIF1, RIN2, RIOK3, RMI2, ROR1, RRM1, RRM2, RTTN, RUBCNL, S100A10, S100A11, S100A14, S100A16, S100A6, S100P, SAMD5, SASH1, SCAPER, SCD, SCMH1, SCNN1A, SEC61G, SEMA5A, SERPINA1, SERPINB1, SH3BGRL3, SIDT1, SIPA1L1, SIVA1, SLBP, SLC11A2, SLC4A7, SLC6A8, SLCO3A1, SMC1A, SMC3, SMC6, SMIM14, SMOC2, SMYD3, SORL1, SPIDR, SPINK4, SPINT2, SPON1, SRPK1, SRSF10, SRSF2, SRSF7, ST3GAL4, ST6GAL1, ST6GALNAC1, STARD13, SUPT16H, SUZ12, SYNE2, TAF15, TBC1D1, TBC1D4, TCF7L2, TDP2, TERT, TFDP1, TFDP2, TFF1, TFF3, THSD4, TIAM1, TMEM117, TMEM54, TMEM59, TMSB4X, TOB1, TOP2A, TOPBP1, TPM1, TPX2, TRA2B, TRAPPC9, TSPAN1, TSPAN5, TUBA1C, TUBB4B, TYMS, UBC, UBE2C, UBE2H, UBE2S, UGGT2, UGP2, UHRF1, ULK4, UNG, USP1, USP37, VRK1, WASF2, WDHD1, WDR76, WSB1, WWOX, XRCC2, XRCC3, XYLB, ZDHHC14, ZG16, ZGRF1, ZNF367, ZNF704, ZNRF3, ZRANB3
Column: 44321_2024_23_MOESM8_ESM.xlsx-SC2-gene

Genes (458): ABLIM1, ACSS2, ADGRE5, AFG2A, AGR2, ALDH1A1, ALPK1, ANKRD11, ANLN, ANP32B, ANP32E, APOLD1, ARHGAP11A, ARHGEF39, ARL15, ARL6IP1, ARLN, ASCL2, ASPH, ASPM, ASXL1, ATF7IP, ATL2, ATP10B, AURKA, AURKB, BARD1, BCAS1, BIRC5, BORA, BRCA2, BRD8, BUB1, BUB1B, BUB3, C21orf58, CADPS, CALM2, CAMK2D, CBX1, CBX5, CCDC150, CCDC18, CCDC34, CCDC77, CCDC88A, CCNA2, CCNB1, CCNB2, CCND1, CCND2, CCNF, CCSER1, CD24, CD63, CDA, CDC20, CDC25B, CDC25C, CDC27, CDCA2, CDCA3, CDCA5, CDCA7, CDCA8, CDK1, CDK5RAP2, CDKN3, CEACAM1, CEACAM5, CENPA, CENPC, CENPE, CENPF, CENPI, CENPK, CENPM, CENPU, CENPW, CEP128, CEP152, CEP192, CEP295, CEP350, CEP55, CEP57, CEP57L1, CEP70, CHEK2, CIP2A, CIT, CKAP2, CKAP2L, CKAP5, CKB, CKS1B, CKS2, CLCA1, CLMN, CMSS1, CNTRL, COL17A1, COXFA4L3, CPAP, CSE1L, CSTB, CTCF, CYP3A5, DBF4, DBF4B, DCAF7, DCP2, DDX10, DDX21, DDX39A, DEK, DEPDC1, DEPDC1B, DESI2, DIAPH3, DLGAP5, DNMT1, DTYMK, DUT, ECT2, EGLN3, EIF1, EIF4EBP1, EMC9, EMP1, EPHB3, EPRS1, ERH, ERO1A, ESCO2, ESPL1, EXOSC8, EXPH5, EZH2, FABP1, FAM114A1, FAM13A, FAM162A, FAM3D, FANCD2, FANCI, FBXL17, FBXL20, FBXL5, FBXO5, FCGBP, FLNB, FOXM1, FRYL, FXYD3, G2E3, GARS1, GAS2L3, GEN1, GLRX, GOT1, GPSM2, GSN, GTSE1, H1-10, H1-2, H1-3, H1-4, H1-5, H2AC11, H2AC12, H2AC14, H2AC16, H2AC17, H2AC20, H2AX, H2AZ1, H2AZ2, H3-3B, H3C2, H3C8, H4C3, HILPDA, HJURP, HMGB1, HMGB2, HMGB3, HMGCS1, HMGCS2, HMGN2, HMMR, HNRNPA3, HNRNPAB, HNRNPDL, HNRNPUL1, HP1BP3, HSP90AA1, HSPA5, HSPA8, HSPA9, IARS1, IFI27, ILF2, ILF3, INCENP, INSIG1, IQGAP3, JPT1, KANTR, KIAA0586, KIAA1328, KIF11, KIF14, KIF15, KIF18A, KIF18B, KIF20A, KIF20B, KIF22, KIF23, KIF2C, KIF4A, KIFC1, KMT5A, KNL1, KNSTRN, KPNA2, KRT19, KRT20, KRT8, LARGE1, LBR, LCORL, LDHA, LGALS1, LGALS3, LGALS4, LIMA1, LIN9, LMNB1, LMNB2, LONP1, LSM8, LYAR, MAD2L1, MAP3K20, MCM6, MDC1, MELK, MIS18A, MIS18BP1, MKI67, MKNK2, MPHOSPH9, MRPL51, MSH6, MSMO1, MTHFD1L, MTHFD2, MUC2, MXD1, MXD3, MXD4, MYO1D, MYOF, MZT1, NCAPD2, NCAPD3, NCAPG, NCAPG2, NCAPH, NDC1, NDC80, NDE1, NDRG1, NEIL3, NEK2, NEURL1B, NFIA, NR6A1, NSD2, NUCKS1, NUCLEOLIN, NUF2, NUP107, NUP98, NUSAP1, NXPE1, ODF2, OIP5, ORC6, PARPBP, PBK, PCLAF, PCM1, PCNT, PCSK7, PDE4D, PHACTR4, PHGDH, PHGR1, PHIP, PHTF2, PIF1, PIGZ, PIMREG, PKP4, PLCH1, PLEKHA5, PLIN2, PLK1, PLOD2, POC1A, POLQ, POU2F1, PPP2R5E, PRC1, PRR11, PSAT1, PSIP1, PSPC1, PSRC1, PTGES3, PTPRR, PTTG1, QSOX1, R3HDM1, RABAC1, RACGAP1, RAD21, RAD23A, RAD51AP1, RAN, RANBP1, RANGAP1, RBM8A, RBMX, RCCD1, REEP4, REG4, REP15, RETNLB, RFC3, RGS3, RHEB, RIN2, RIOK3, RNF157, RNF26, RRM1, RRM2, RSRC1, RTKN2, RTTN, S100A10, S100A14, S100A6, SACK1D, SAP30, SAPCD2, SARS1, SASS6, SCD, SCLT1, SCMH1, SELENBP1, SELENOW, SERPINA1, SFPQ, SGO1, SGO2, SH3BGRL3, SHCBP1, SIDT1, SKA1, SKA2, SKA3, SLC11A2, SLC26A2, SLC3A2, SLC6A8, SMC1A, SMC2, SMC3, SMC4, SMIM14, SMOC2, SMTN, SNORC, SNRPD1, SPAG5, SPC25, SPDL1, SPINK4, SRGAP1, SRGAP2, SRSF3, SRSF7, SS18, ST3GAL4, ST6GALNAC1, STAG1, STARD13, STIL, STMN1, SYNE2, SYTL2, TACC3, TAF15, TARS1, TBC1D31, TCF7L2, TCOF1, TDP1, TENT4A, TESC, TFF1, TFF3, TICRR, TIMM10, TIPE1, TK1, TMPO, TMTC2, TOMM70, TOP2A, TPR, TPX2, TROAP, TSEN2, TSPAN1, TTF2, TTK, TUBA1B, TUBA1C, TUBB, TUBB4B, TYMS, UACA, UBALD2, UBC, UBE2C, UBE2H, UBE2S, UBE2T, UGDH, USP1, VRK1, WBP11, WDPCP, WEE1, XPO1, XRCC5, ZC3H12B, ZG16, ZMYM1, ZRANB3, ZWINT
Column: 44321_2024_23_MOESM8_ESM.xlsx-TA1-gene

Genes (430): ABCC3, ABLIM1, ACSS2, AFG2A, AGR2, AHNAK, AKR1B10, AKR1C3, ALDOC, ANKRD11, ANKRD37, ANLN, AREG, ARL6IP1, ARLN, ASF1B, ASPH, ATAD2, ATAD5, AURKB, BARD1, BAZ1B, BCAS1, BLM, BNIP3, BNIP3L, BRCA1, BRCA2, BRIP1, BUB1B, C1QBP, C21orf58, CA12, CA9, CACYBP, CAST, CBX5, CCDC18, CCNA2, CCND1, CD24, CDA, CDC42EP5, CDC45, CDC6, CDCA2, CDCA4, CDCA5, CDCA7, CDCA8, CDK1, CDK4, CDK5RAP2, CDT1, CDX2, CENPH, CENPI, CENPK, CENPM, CENPP, CENPU, CENPX, CEP128, CEP152, CEP192, CEP57, CES2, CHAF1A, CHEK1, CIB1, CIP2A, CIT, CKAP5, CKB, CKS1B, CLDN3, CLDN4, CLIC3, CLMN, CLSPN, CMSS1, COL17A1, COXFA4L3, CSE1L, CSTB, CSTPP1, CTNNAL1, CTSS, CYP3A5, DBF4, DEK, DENND4C, DEPDC1B, DHFR, DIAPH3, DNA2, DNAJC9, DNMT1, DSN1, DTL, DTYMK, DUT, DYNC2I1, DYNC2I2, E2F8, ECT2, EGLN3, EIF4EBP1, ELF3, EMP1, ENOSF1, EPRS1, EREG, ERH, ERO1A, ESCO2, EXO1, EXOSC8, EZH2, FABP1, FAF1, FAM111B, FAM13A, FAM162A, FAM3D, FANCA, FANCD2, FANCI, FBXL20, FBXO5, FCGBP, FDFT1, FEN1, FLNB, FOXM1, FTH1, FUS, FUT9, FXYD3, G0S2, GARS1, GART, GBE1, GCNT3, GGCT, GINS1, GINS2, GLRX, GMNN, GMPS, GNE, GPHN, GPI, GPRC5A, GSN, H1-0, H1-10, H1-2, H1-3, H1-4, H1-5, H2AC11, H2AC12, H2AC13, H2AC14, H2AC16, H2AC17, H2AC20, H2AX, H2AZ1, H2BC7, H2BC9, H3C2, H3C8, H4C3, HAT1, HELLS, HILPDA, HIPK2, HJURP, HMGB1, HMGB2, HMGCS1, HMGCS2, HMGN2, HNRNPAB, HNRNPD, HNRNPF, HNRNPR, HNRNPU, HPCAL1, HSP90AA1, HSPA9, HSPD1, HSPE1, IARS1, ID1, IFI27, ILF3, INSIG1, IPO9, IQGAP3, ITGB3BP, KDM5B, KIF11, KIF15, KIF18B, KIF20B, KIF23, KIF2C, KIF4A, KIFC1, KNL1, KNTC1, KPNB1, KRCC1, KRT18, KRT19, KRT20, KRT8, LDHA, LGALS1, LGALS3, LGALS4, LGR5, LIG1, LIMA1, LMNB1, LRRC75A, LSAMP, LSM8, MAD2L1, MAML3, MAP3K20, MARCKS, MCM10, MCM2, MCM3, MCM4, MCM5, MCM6, MCM7, MELK, MGLL, MIS18BP1, MKI67, MKNK2, MMS22L, MPHOSPH9, MSH2, MSMO1, MT-CO2, MT-CYB, MT-ND3, MTHFD1, MTHFD1L, MTHFD2, MUC13, MUC2, MVP, MXD1, MXI1, MYBL2, MYH14, MYOF, NAP1L4, NASP, NCAPD3, NCAPG, NCAPG2, NCAPH, NDC80, NDRG1, NEDD4, NEIL3, NOLC1, NOP56, NR3C2, NSD2, NUCLEOLIN, NUDC, NUP107, NUP160, NXPE1, OLFM4, ORC6, P4HA1, PA2G4, PAICS, PARPBP, PBK, PCLAF, PCNA, PFKFB4, PGK1, PHGDH, PHGR1, PIGZ, PKMYT1, PLIN2, PLOD2, POLA1, POLD3, POLQ, PPM1G, PPP1R16A, PRELID2, PRIM1, PRIM2, PRKDC, PRSS3, PSAT1, PSIP1, PSMG1, PTPRR, PTTG1, QSOX1, RACGAP1, RAD18, RAD51AP1, RANBP1, RBBP4, RBBP8, RBL1, REG4, REP15, RETNLB, RFC1, RFC2, RFC3, RFC4, RFC5, RFWD3, RHBDL2, RIF1, RIN2, RIOK3, RNF186, RPL22L1, RRBP1, RRM1, RRM2, RTKN2, RTTN, S100A10, S100A14, S100A16, S100A6, SAE1, SASS6, SCD, SCMH1, SCNN1A, SELENBP1, SERBP1, SET, SH3BGRL3, SHCBP1, SIDT1, SIVA1, SKA3, SLBP, SLC11A2, SLC26A2, SLC3A2, SLC44A4, SLC6A8, SLC7A5, SMC1A, SMC2, SMC3, SMC4, SMC6, SMIM14, SMOC2, SNORC, SNRPB, SNRPD1, SORL1, SPC25, SPINK4, SPINT2, SRSF10, SRSF2, SRSF3, SRSF7, ST3GAL4, STAG1, STIL, STMN1, SUPT16H, SUZ12, SYNE2, SYTL2, TACC3, TAF15, TCF7L2, TCOF1, TFDP1, TFF1, TFF3, TK1, TMEM106C, TMEM45B, TMPO, TOB1, TOMM40, TOP2A, TOPBP1, TPM1, TPX2, TRA2B, TSPAN1, TTF2, TUBA1B, TUBB, TYMS, UBA2, UBE2H, UBE2T, USP1, VRK1, WDHD1, WDR76, WWOX, XPO1, XRCC5, YEATS4, ZRANB3, ZWINT
Column: 44321_2024_23_MOESM8_ESM.xlsx-TA2-gene

Genes (264): ABCC3, ACSS2, ADK, AGAP1, AGR2, ANK3, ANP32A, ANP32B, ANP32E, ARHGAP26, ARL15, ARL6IP1, ASPH, ASPM, ATP1B1, ATP5IF1, ATXN1, AURKA, B3GALT1, BABAM2, BCAS1, BCAS3, BCKDHB, BIRC5, BRIP1, BUB1, CACNB2, CACYBP, CADPS, CAMK2D, CAMKMT, CAPN8, CBX3, CCNA2, CCNB1, CCNB2, CCSER1, CCT2, CCT5, CDC20, CDKAL1, CDKN3, CEACAM5, CENPE, CENPF, CENPW, CEP55, CKS1B, CKS2, CLCA1, CLMN, COX17, CPA6, CSTPP1, CYP3A5, DDIT4, DDX18, DDX21, DDX39A, DEK, DENND1A, DEPDC1, DIAPH2, DLGAP5, DNAJA1, DOCK1, DTYMK, DYNLL1, ECT2, EIF2S2, EIF4G3, EIF5A, EMC9, EMP1, EXOC4, EXOSC8, FABP5, FAF1, FAM13A, FAM3D, FBXL17, FCGBP, FHIT, FNDC3B, GBE1, GDF15, GMDS, GPHN, GSN, GTF2A2, H1-2, H1-3, H1-4, H1-5, H2AZ1, H2AZ2, H3-3B, H4C3, HDGF, HIVEP3, HMGB1, HMGB2, HMGB3, HMGCS2, HMGN2, HMMR, HNRNPA2B1, HNRNPA3, HNRNPAB, HNRNPD, HNRNPH3, HNRNPM, HNRNPR, HNRNPU, HP1BP3, HSP90AA1, HSP90AB1, HSPA8, HSPE1, HSPH1, ID3, IFI27, ILF2, IMMP2L, IQGAP2, ITPR2, JPT1, KAZN, KIF20B, KIF4A, KRT19, KRT20, KRT8, LARGE1, LBR, LGALS4, LMNB1, LPP, LRBA, LSAMP, LSM3, LSM5, LYAR, MAD2L1, MAGI1, MAGOH, MAML3, MBD5, MCTP2, MID1, MIS18A, MKI67, MRPL16, MRPL51, MT1E, MT1G, MT2A, MUC2, MYO1D, MYRIP, MZT1, NAALADL2, NCAPD2, NEK2, NME1, NOL7, NR3C2, NUCKS1, NUCLEOLIN, NUDCD2, NUF2, NXPE1, PA2G4, PARD3, PARD3B, PATJ, PBK, PCK1, PDE3B, PDE4D, PHYKPL, PIGZ, PLK1, POU2F1, PPP1R9A, PRELID2, PRKCA, PRR11, PRUNE2, PSD3, PSMD7, PTGES3, PTMA, PTPRN2, PTPRR, PTTG1, RABGAP1L, RAD21, RAD51B, RAN, RANBP1, RBM8A, REG4, RETNLB, RIN2, RPL22L1, S100A6, SAMD12, SAPCD2, SASH1, SBF2, SCAPER, SCD, SERPINA1, SET, SFPQ, SHANK2, SIDT1, SLC11A2, SMC2, SMC4, SMIM14, SMYD3, SNRPA1, SNRPB, SNRPD1, SNRPG, SOX9, SPIDR, SPINK4, SRGAP1, SRSF3, SSB, SSH2, ST6GALNAC1, STIP1, STMN1, SUMF1, SYTL2, TBC1D22A, TBC1D5, TFF1, TFF3, THSD4, TIMM10, TMTC2, TOP2A, TPX2, TRAPPC9, TSEN2, TSPAN1, TUBA1B, TUBA1C, TUBB, TUBB4B, U2SURP, UBB, UBE2S, VTI1A, WWOX, YWHAH, ZC3H12B, ZC3H15, ZG16
Column: 44321_2024_23_MOESM8_ESM.xlsx-TA3-gene

Paper: PMC10940301 (part 1 of 4)
